Gene lists read by software from the paper's tables and supplementary files (Rummagene). Names were converted to human gene symbols, whatever the organism studied; row order is not kept.

Genes (37): TARS2, POR, POM121C, RPS17, SLC25A3, C9, ATP1A1, SSR1, SMG5, FTH1, AGXT, SAE1, AMBP, H1-0, AFP, ALKBH7, C3, ADGRF5, SSRP1, ALB, VMP1, FTL, NPW, HDLBP, ARAP1, CCNG1, CLTC, WASHC1, ETFB, APOH, MAP3K9, RPS21, GDF15, SERF2, ATG2A, SERPINH1, PES1
Column: pone.0078618.pdf-0-Abbreviation

Paper: PMC3827235
